Paper: PMC12085357
Source: Rummagene, which extracts columns of genes from supplementary tables. Genes are given as human symbols even where the study used another organism, and not in the table's order.

Column: 204_2025_3986_MOESM2_ESM.docx-0-Unnamed_2
Genes (6): IGF1, SCD, SOCS2, ABCA1, CPT1A, GHR
